Paper: PMC7247359
Source: Rummagene, which extracts columns of genes from supplementary tables. Genes are given as human symbols even where the study used another organism, and not in the table's order.

Column: ijms-21-03246.nxml--HDACs
Caption: in VSMCs, and that targeting this axis can be considered to prevent VC [116] (**Table 2**)  Role of histone deacetylases (HDACs) in vascular calcificationMDM2SIK and Pdlim7miR-2861ATF4p21
Genes (12): HDAC10, HDAC4, HDAC7, HDAC2, HDAC6, HDAC5, HDAC1, HDAC9, SIRT1, HDAC8, HDAC11, HDAC3
